Paper: PMC4452717
Source: Rummagene, which extracts columns of genes from supplementary tables. Genes are given as human symbols even where the study used another organism, and not in the table's order.

Column: pone.0127283.s007.docx-0-Gene_Descriptor
Caption: to 0.11 across 0 to 200 ppb and 100 to 200 ppb exposures, respectively (**S4**)  Differentially Expressed Genes with PADE pair-wise Analysis from 0 to 200 ppb Ozone Exposure.The significant differentially expressed genes from PADE pair-wise analysis are listed with PADE delta values and fold changes. PADE Delta significance threshold for 0 versus 200 ppb pair-wise comparison = 0.7. Genes highlighted in bold represent the DEGs whose expressions were also up-regulated in the separate preliminary study of 3 subjects (see Methods and Supplemental S2 Table).(DOCX)  Click here for additional data file
Genes (85): ACP3 ADGRE2 ADGRG3 ADM AMPD3 ANKRD22 CCL22 CCR2 CD1A CD1B CD1C CD1E CHST15 CLEC10A CLEC5A CORO1A COXFA4L3 CRISPLD2 CSF3R CX3CR1 CXCL8 CXCR2 CXCR4 EMP1 ETV5 FCGR2B GAL3ST4 GASK1B GPR183 GPR84 HGF HSD11B1 HTRA1 IDO1 IER3 IFITM2 KCNJ15 KCNK13 LAMP3 LILRA1 MARCKS MEF2C MERTK MGAM MMP12 MMP2 MMP8 MMP9 NT5DC2 OLFML2B P3H2 PARM1 PGA3 PGA5 PI3 PID1 PLA2G7 PLD4 PLEK2 PLXNC1 PRKCB PROK2 RASSF2 RIPOR2 S100A12 SDS SELL SEMA4A SERPINB9 SIGLEC10 SLC25A37 SLC39A8 SLC7A11 SLC7A5 SOD2 SPECC1 SPINK1 SPP1 ST8SIA4 STAB1 SULF2 TLR10 TLR2 TNFAIP6 TNFRSF10C

Column: pone.0127283.s008.docx-0-Gene_Descriptor
Caption: across 0 to 200 ppb and 100 to 200 ppb exposures, respectively (S4 and **S5**)  Differentially Expressed Genes with PADE pair-wise Analysis from 100 to 200 ppb Ozone Exposure.The significant differentially expressed genes from PADE pair-wise analysis are listed with PADE delta values and fold changes. PADE Delta significance threshold for 100 versus 200 ppb pair-wise comparison = 0.5.(DOCX)  Click here for additional data file
Genes (33): ACP3 ANKRD22 CCL2 CCR2 CD180 CD1C CD1E CLEC5A CORO1A GASK1B GPR141 GPR183 GPR84 HGF ICAM3 IER3 IFITM2 IL1R2 KCNJ15 LILRA1 MEF2C MERTK PLXNC1 RASSF2 RIPOR2 S100A12 SELL SERPINB9 SLC25A37 ST8SIA4 STEAP4 SULF2 TMEM154

Column: pone.0127283.s005.docx-0-Gene_Symbol
Caption: expressed (B) >0. Overall, 121 genes were identified as DEGs in this preliminary study (**S2 Table**)  Preliminary Differential Gene Expression from Pilot Study.Differentially expressed genes from a previous preliminary study of 3 subjects exposed to 0 and 200 ppb ozone [35]. B-score: log posterior odds ratio statistic, where odds ratio is the ratio between the probability that a given gene is differentially expressed over the probability that it is not differentially expressed (a negative B value means that the gene has a bigger chance of not being differentially expressed than being differentially expressed); FDR: false discover rate; p-values were adjusted using Holm method. Genes highlighted in bold were selected a priori for their role in migration, tissue repair and remodeling, immune response, inflammation, and extracellular region (see Methods).(DOCX)  Click here for additional data file
Genes (106): ACOX2 ADAM8 ADGRG3 ALG3 AMPD3 AP1M2 ARHGAP35 ARID5B BLOC1S1 CACNA2D3 CCL17 CCL2 CCL4 CCR3 CD1A CD1B CD1C CD300A CD36 CDSN CHST2 CLEC10A COL4A6 CRIM1 CSF3R CSNK1D CST6 CTSK CXCL10 CXCL11 DBI DLAT DNPH1 EXOSC2 FBP1 FCN1 FOSB FYN G0S2 GADD45B GBP5 GPR171 GTPBP6 H2AX H2BC21 HAMP HM13 HS3ST1 HTRA1 IL1R2 IL6 ITGA2B ITK KCNJ15 KMO LILRA3 LPIN1 LRG1 LRP3 MBOAT2 MMP1 MMP2 MRC2 MSRB1 MTX1 NAP1L4 NAPRT NDUFS7 NME1 NR4A2 NR4A3 PDE4B PER3 PITPNA PLA2G7 PLXNC1 PMP22 POLR2J PROK2 PYHIN1 RGS1 RPP25 S100A12 S100P SART1 SDC4 SDS SDSL SEC63 SERINC2 SLC6A4 SNCA SNRNP25 SPINK1 SPP1 SRM ST14 STAB1 STUB1 SULF2 TIMP1 TMBIM1 TRUB2 TSPAN16 UBD VCAM1
